Paper: PMC8390553
Source: Rummagene, which extracts columns of genes from supplementary tables. Genes are given as human symbols even where the study used another organism, and not in the table's order.

Column: mmc2.xlsx-All_Proteins-Gene_names
Caption: Supplemental Data 1
Genes (411): RPL4, SUGP2, MAGED2, CCDC88A, GTPBP4, PAXBP1, GSN, MRPL28, PABPC1, PELP1, MRPL46, SRRM2, TARDBP, MIOS, EIF3E, ABCF2, SNRPD3, HSPA4L, MARK3, MAP7D1, MYH10, MARK2, CC2D1A, MLF2, PPIE, PSMA1, MRPS18A, TRA2A, MRPL18, CDK18, SAMD1, FILIP1, MAP1B, PARP1, RBM39, H4C1, DDX41, SRSF4, HNRNPA0, NPM1, PRPF8, EIF3B, SENP3, THRAP3, H1-10, MRPS30, CCDC8, TPP1, MRPL24, MAP4, SMTN, MAGED1, U2SURP, GPATCH11, FAU, HNRNPA3, UGGT1, PELO, YBX1, SLTM, RPL3, POLA2, PRPF40A, ERAL1, RIF1, WDR77, USP15, FIP1L1, UQCRC2, SF3B2, RPS25, ARGLU1, ARHGEF2, MAT2A, SMU1, HLTF, ACLY, HSPH1, RPS19, STN1, MAP7D2, LSM11, PRMT5, EIF3G, RPL13, PSMC3, CNP, MRPL19, SF3B3, PRRC2A, HNRNPA1, ELMO2, CTU1, PSMC5, MRPL39, MYH9, RALY, BAG5, FTSJ1, HNRNPA2B1, ERH, PSMC2, PDCD2, PDE4A, LARP1, CLASP2, RUVBL2, TCP1, L3MBTL2, SNRNP40, SUPT16H, RPL36, PSMD6, CCAR2, HSPA9, RBM4, SART1, TTN, RNF2, PSMD2, CTC1, ATXN2L, GTSE1, DNAJB1, TRIM28, SRSF3, PSMD7, SON, SAFB, HAX1, PPT1, WDR5, UBR5, RPL18, AKAP8L, MSH6, AHSA1, CDK13, MYO6, TCERG1, URI1, AHCY, PPM1B, STIP1, RPS19BP1, DOK1, CCDC88C, SF3A1, HSPD1, IRS4, EIF3A, SPIN1, PRRC2C, SF3A3, SF3B6, SERPINH1, RPL24, CCDC86, PPP1CA, CHTOP, RNPS1, HNRNPDL, MRPL37, RIOK1, DUSP11, RACK1, BCLAF1, CAD, HNRNPC, RPS24, CWC22, PYCR1, HSP90AB1, ADRM1, SMC1A, RPL27A, DDX21, OTUD4, RBM17, RFC5, TUBB, PIH1D1, SAMHD1, RPS11, RPL34, EEF2, TFIP11, SNRPD2, EIF3I, SLAIN2, TEN1, RPL29, RPS14, RCN2, ZDBF2, RPS6, ACIN1, RPS21, RPL22, RBM25, COPRS, RPL18A, DNAJA3, PNN, RPS13, ACADM, TPM3, MTHFD1, FASN, HNRNPD, DNAJA2, RBMX, RPL19, RPL11, OAT, DCAF7, TET2, CA2, NUMA1, DDX23, DDX50, VCP, RBM15, NUCLEOLIN, EIF4B, SEH1L, BOLA2, XRCC6, TUFM, GALK1, PHGDH, BLM, PRPF6, POLR1C, ADNP, EXOSC3, E2F7, ACTBL2, MRPL44, ILF2, AFG2B, GAPDH, RPL31, MRPL58, EIF3H, DNAJC13, SEC13, WDR6, CDC5L, PSMD11, RPS17, SAFB2, LUC7L2, RPS10, EEF1G, MYH14, PDHB, MRPL4, MRPL15, SYF2, CLNS1A, ACTG1, ACTR1A, GCAT, PQBP1, RPL23A, FLNA, IK, PAICS, LTBP1, H1-4, PRIM1, WRNIP1, RPS29, TRA2B, DOCK7, HNRNPF, KHSRP, NUBP2, GCN1, SF3B1, EIF4A3, HAGH, RPL7, CCT3, ZC3HAV1, CHERP, POLA1, POLDIP3, GOLGB1, ANP32A, NUP93, OTX1, USP39, SNW1, HNRNPM, STUB1, PRP4K, RPS5, HSPA5, PCBP1, SUCLG2, ACADSB, PSMD13, SPTBN1, E2F6, USP9X, QTRT2, DNAJB6, EIF3M, EIF3J, SRSF1, RFC2, ARHGAP21, ALDOA, PSMC4, PPP6C, HNRNPAB, RPL6, WIZ, PRKACA, MAP7, RPL8, DDX17, RFC4, MRPL45, SRSF7, RPL28, ANKRD28, RBM10, MFAP1, RPL5, H1-2, MRPL1, TIMM44, HEATR3, RPS3A, TPM4, OBI1, PCGF6, RPL21, H1-3, MATR3, DNAJC8, PRPF38A, AAR2, LDHA, GCDH, HNRNPU, ALYREF, USP54, RPL7A, SUCLG1, RPSA, PSMC6, DDX5, LIMA1, HNRNPH1, PGAM5, RPS18, MGA, DHX15, EFTUD2, PRPSAP1, FLII, SAP18, RBM26, MRPL38, SVIL, STRAP, RSL1D1, CHD4, CCDC124, TMOD3, SPTAN1, RPS20, SSRP1, RPS3, RPS2, PRPF3, CAMSAP3, ARL6IP4, SAV1, USP42, MACROH2A1, YTHDF2, YWHAE, KARS1, ACTB, SUCLA2, RPL12, RBM8A, PSMD14, FBXO11, RPAP3, PLK1, AMOT, SRSF2, VIM, RPS4X, SNRNP200, DHX8, PYCR2, TUBA1C, HSP90AA1, EMD, NIFK, SMC3, PCNA, HTATSF1, DNAJA1
